Paper: PMC8128444
Gene lists read by software from the paper's tables and supplementary files (Rummagene). Names were converted to human gene symbols, whatever the organism studied; row order is not kept.

Column: ijn-16-3317.nxml--Formulations
Caption: to evaluate the stability of the formulation by examining its EE. As shown in **Table 4**  Effects of different emulsions on characterization of 13V-LEPhysical appearanceF1F2F3F4F5F6F7F8F9F10F11F12F13F14F15F16
Genes (10): F7 F8 F5 F11 ATP5PF F2 F12 F10 F9 F3
